Gene lists read by software from the paper's tables and supplementary files (Rummagene). Names were converted to human gene symbols, whatever the organism studied; row order is not kept.

Genes (11): PTGS1, MMP3, MMP8, ESR1, PARP1, CCNB1, TYR, CYP19A1, CDK1, MMP7, IGFBP3
Column: molecules-28-00919.nxml--Protein
Caption: and closeness centrality. When the values specified in detail for the 11 proteins in **Table 1**  Parameters used to evaluate 11 common proteins between phlorizin, phloretin, and TBI in protein–protein interaction analysis by CytoscapeESR1IGFBP3CCNB1PARP1CDK1MMP3CYP19A1TYRMMP7MMP8PTGS1

Paper: PMC9919876
